Paper: PMC11315803
Gene lists read by software from the paper's tables and supplementary files (Rummagene). Names were converted to human gene symbols, whatever the organism studied; row order is not kept.

Column: 11259_2024_Article_10392.nxml-Table_3-Investigated_marker
Genes (17): ACACA, SCD, CAT, IL6, GPX1, SOD1, GAPDH, FASN, BTN1A1, CXCL8, ATOX1, LPL, IL1B, HMGB1, IRF4, CCL5, TLR7
